Paper: PMC8716543
Source: Rummagene, which extracts columns of genes from supplementary tables. Genes are given as human symbols even where the study used another organism, and not in the table's order.

Column: DataSheet_3.csv--Unnamed_0
Caption: Click here for additional data file
Genes (8): CD274, CTLA4, HAVCR2, LAG3, PDCD1, PDCD1LG2, SIGLEC15, TIGIT
